Gene lists read by software from the paper's tables and supplementary files (Rummagene). Names were converted to human gene symbols, whatever the organism studied; row order is not kept.

Genes (99): ASH1L, BRD1, BRD2, BRD3, BRD4, BRD8, BRD9, BRWD1, BRWD3, CHD1, CHD1L, CHD2, CHD3, CHD4, CHD5, CHD6, CHD7, CHD8, CHD9, DNMT1, DNMT3A, DNMT3B, EEF2, EHMT1, EHMT2, EZH2, HAT1, HDAC1, HDAC10, HDAC11, HDAC2, HDAC3, HDAC4, HDAC5, HDAC6, HDAC7, HDAC8, HDAC9, KAT2A, KAT2B, KAT5, KAT6A, KAT6B, KAT7, KAT8, KDM1A, KDM1B, KDM2A, KDM2B, KDM3A, KDM3B, KDM4A, KDM4B, KDM4C, KDM4D, KDM4E, KDM5A, KDM5B, KDM5C, KDM5D, KDM6A, KDM6B, KDM7A, KMT2A, KMT2B, KMT2C, KMT2D, KMT2E, MGMT, PRDM1, PRDM11, PRDM14, PRDM2, PRDM6, PRDM9, PRMT1, PRMT2, PRMT5, SETD1A, SETD1B, SETD2, SETD3, SETD4, SETD5, SETD6, SETD7, SETD9, SETDB1, SETDB2, SETMAR, SMARCA1, SMARCA2, SMARCA4, SMARCA5, SMARCAD1, SMARCAL1, SMARCB1, SUV39H1, SUV39H2
Column: 41467_2023_36150_MOESM5_ESM.xlsx-40k-gene_a; 41467_2023_36150_MOESM5_ESM.xlsx-40k-gene_b
Caption: and S. aureus (Sa) Cas9s (generated using BioRender). b, c Knockout data from the **3**  Supplementary Data 3

Genes (269): AIRE, ARID1A, ARID1B, ARID2, ARID3A, ARID3B, ARID3C, ARID4A, ARID4B, ARID5A, ARID5B, ASF1A, ASF1B, ASH1L, ATAD2, ATAD2B, ATRX, BAZ1A, BAZ1B, BAZ2A, BAZ2B, BPTF, BRD1, BRD2, BRD3, BRD4, BRD8, BRD9, BRDT, BRPF1, BRPF3, BRWD1, BRWD3, BUD23, CARM1, CBX1, CBX2, CBX3, CBX4, CBX5, CBX6, CBX7, CBX8, CDYL, CDYL2, CECR2, CHAF1A, CHAF1B, CHD1, CHD1L, CHD2, CHD3, CHD4, CHD5, CHD6, CHD7, CHD8, CHD9, COP1, CORO2A, CREBBP, CSTF1, CXXC1, DDB2, DIDO1, DNAAF10, DNMT1, DNMT3A, DNMT3B, DOT1L, DPF1, DPF2, DPF3, EED, EEF2, EHMT1, EHMT2, ELP2, ELP3, EP300, EP400, EPC1, EPC2, EZH1, EZH2, FBXL19, FBXW9, GTF3C2, HAT1, HDAC1, HDAC10, HDAC11, HDAC2, HDAC3, HDAC4, HDAC5, HDAC6, HDAC7, HDAC8, HDAC9, HIRA, HR, HUWE1, IL4I1, ING1, ING2, ING3, ING4, ING5, INO80, INTS12, JADE1, JADE2, JADE3, JARID2, JMJD1C, JMJD4, JMJD6, KAT2A, KAT2B, KAT5, KAT6A, KAT6B, KAT7, KAT8, KDM1A, KDM1B, KDM2A, KDM2B, KDM3A, KDM3B, KDM4A, KDM4B, KDM4C, KDM4D, KDM4E, KDM5A, KDM5B, KDM5C, KDM5D, KDM6A, KDM6B, KDM7A, KMT2A, KMT2B, KMT2C, KMT2D, KMT2E, MBD1, MBD2, MBD3, MBD3L1, MBD4, MEAF6, MECP2, METTL13, MGMT, MORF4L1, MSL3, MTA1, MTA2, MTA3, MTF2, NSD1, NSD2, NSD3, PBRM1, PHF1, PHF10, PHF12, PHF13, PHF14, PHF19, PHF2, PHF21A, PHF21B, PHF23, PHF3, PHF8, PHIP, PHRF1, PRDM1, PRDM11, PRDM14, PRDM2, PRDM6, PRDM9, PRMT1, PRMT2, PRMT5, PYGO1, PYGO2, RAD54L, RAD54L2, RBBP4, RBBP5, RBBP7, RSF1, SAP30, SAP30L, SET, SETD1A, SETD1B, SETD2, SETD3, SETD4, SETD5, SETD6, SETD7, SETD9, SETDB1, SETDB2, SETMAR, SHPRH, SIRT1, SIRT2, SIRT3, SIRT4, SIRT5, SIRT6, SIRT7, SKIC8, SLBP, SMARCA1, SMARCA2, SMARCA4, SMARCA5, SMARCAD1, SMARCAL1, SMARCB1, SMC1A, SMC1B, SMC2, SMC3, SMC4, SMYD1, SMYD2, SMYD3, SMYD4, SMYD5, SP100, SP140, SP140L, SRCAP, SUV39H1, SUV39H2, TAF1, TAF1L, TAF3, TAF5, TAF5L, TET1, TET2, TET3, TRIM24, TRIM28, TRIM33, TRIM66, TSPYL2, UHRF1, UHRF2, UTY, WDHD1, WDR48, WDR5, WDR77, WDR82, ZMYND11, ZMYND8
Column: 41467_2023_36150_MOESM5_ESM.xlsx-300k-gene_a; 41467_2023_36150_MOESM5_ESM.xlsx-300k-gene_b; 41467_2023_36150_MOESM4_ESM.xlsx-Spyo_sgRNAs-Target; 41467_2023_36150_MOESM4_ESM.xlsx-Saur_sgRNAs-Target
Caption: and S. aureus (Sa) Cas9s (generated using BioRender). b, c Knockout data from the **3**  Supplementary Data 3

Genes (40): ARID1A, ARID1B, ARID2, ARID3A, ARID4B, ASF1A, ASF1B, BPTF, BRD1, CHD3, CHD6, DNAAF10, DNMT3A, DPF2, EEF2, EHMT1, HDAC1, HDAC2, ING1, ING2, ING4, ING5, JMJD6, KAT2B, KAT6A, KAT6B, KDM3B, KMT2B, MBD2, MTA1, MTA2, PHF12, RAD54L2, SET, SETD1A, SMC2, SMYD5, TRIM33, UHRF2, WDR5
Column: 41467_2023_36150_MOESM5_ESM.xlsx-Validation-gene_a; 41467_2023_36150_MOESM5_ESM.xlsx-Validation-gene_b
Caption: and S. aureus (Sa) Cas9s (generated using BioRender). b, c Knockout data from the **3**  Supplementary Data 3

Genes (267): ARID1A, ARID1B, ARID2, ARID3A, ARID3B, ARID3C, ARID4A, ARID4B, ARID5A, ARID5B, ASF1A, ASF1B, ASH1L, ATAD2, ATAD2B, ATRX, BAZ1A, BAZ1B, BAZ2A, BAZ2B, BPTF, BRD1, BRD2, BRD3, BRD4, BRD8, BRD9, BRDT, BRPF1, BRPF3, BRWD1, BRWD3, BUD23, CARM1, CBX1, CBX2, CBX3, CBX4, CBX5, CBX6, CBX7, CBX8, CDYL, CDYL2, CECR2, CHAF1A, CHAF1B, CHD1, CHD1L, CHD2, CHD3, CHD4, CHD5, CHD6, CHD7, CHD8, CHD9, COP1, CORO2A, CREBBP, CSTF1, CXXC1, DDB2, DIDO1, DNAAF10, DNMT1, DNMT3A, DNMT3B, DOT1L, DPF1, DPF2, DPF3, EED, EHMT1, EHMT2, ELP2, ELP3, EP300, EP400, EPC1, EPC2, EZH1, EZH2, FBXL19, FBXW9, GTF3C2, HAT1, HDAC1, HDAC10, HDAC11, HDAC2, HDAC3, HDAC4, HDAC5, HDAC6, HDAC7, HDAC8, HDAC9, HIRA, HR, HUWE1, IL4I1, ING1, ING2, ING3, ING4, ING5, INO80, INTS12, JADE1, JADE2, JADE3, JARID2, JMJD1C, JMJD4, JMJD6, KAT2A, KAT2B, KAT5, KAT6A, KAT6B, KAT7, KAT8, KDM1A, KDM1B, KDM2A, KDM2B, KDM3A, KDM3B, KDM4A, KDM4B, KDM4C, KDM4D, KDM4E, KDM5A, KDM5B, KDM5C, KDM5D, KDM6A, KDM6B, KDM7A, KMT2A, KMT2B, KMT2C, KMT2D, KMT2E, MBD1, MBD2, MBD3, MBD3L1, MBD4, MEAF6, MECP2, METTL13, MGMT, MORF4L1, MSL3, MTA1, MTA2, MTA3, MTF2, NSD1, NSD2, NSD3, PBRM1, PHF1, PHF10, PHF12, PHF13, PHF14, PHF19, PHF2, PHF21A, PHF21B, PHF23, PHF3, PHF8, PHIP, PHRF1, PRDM1, PRDM11, PRDM14, PRDM2, PRDM6, PRDM9, PRMT1, PRMT2, PRMT5, PYGO1, PYGO2, RAD54L, RAD54L2, RBBP4, RBBP5, RBBP7, RSF1, SAP30, SAP30L, SET, SETD1A, SETD1B, SETD2, SETD3, SETD4, SETD5, SETD6, SETD7, SETD9, SETDB1, SETDB2, SETMAR, SHPRH, SIRT1, SIRT2, SIRT3, SIRT4, SIRT5, SIRT6, SIRT7, SKIC8, SLBP, SMARCA1, SMARCA2, SMARCA4, SMARCA5, SMARCAD1, SMARCAL1, SMARCB1, SMC1A, SMC1B, SMC2, SMC3, SMC4, SMYD1, SMYD2, SMYD3, SMYD4, SMYD5, SP100, SP140, SP140L, SRCAP, SUV39H1, SUV39H2, TAF1, TAF1L, TAF3, TAF5, TAF5L, TET1, TET2, TET3, TRIM24, TRIM28, TRIM33, TRIM66, TSPYL2, UHRF1, UHRF2, UTY, WDHD1, WDR48, WDR5, WDR77, WDR82, ZMYND11, ZMYND8
Column: 41467_2023_36150_MOESM4_ESM.xlsx-Chromatin_Regulators-AIRE
Caption: We selected **2**  Supplementary Data 2

Genes (9): BRPF1, CHD4, ING1, ING2, ING4, ING5, MEAF6, MTA1, MTA2
Column: 41467_2023_36150_MOESM4_ESM.xlsx-sgRNAs-Gene_KO
Caption: We selected **2**  Supplementary Data 2

Genes (64): ABCA12, ADAM19, ADAM8, AHNAK, ANO3, AXL, BANK1, C1QTNF3, C3AR1, C5AR2, CARD11, CD4, CD86, CFAP44, CLEC17A, CPS1, CSPG4, CXCR2, CYTIP, DHRS2, EDN1, EGR1, EMP1, FYB1, GOLIM4, IL13RA1, IL2RB, IL6R, IPCEF1, ITGAX, KCNG1, KCNK9, KIAA1210, LILRB2, LSP1, MEGF6, MISP, MKI67, MPEG1, MRC1, MS4A1, MTUS2, MYLK2, MYO1F, NECTIN4, NFKBIZ, PEAR1, PPL, PTCH2, PTPRU, RAB31, SDC2, STX1B, SUCNR1, SULF2, TGM5, TIE1, TJP3, TMEM236, TMTC2, TOX2, TRIM72, TUNAR, VDR
Column: 41467_2023_36150_MOESM10_ESM.xlsx-Figure_3d-Reh

Genes (118): ACAP1, ACTG2, ADAMTS4, AKR1C1, AKR1C2, AKR1C3, APOE, AQP1, ATF3, C8G, CA7, CAMKV, CARMIL2, CCL3, CCL4, CCL4L2, CCN2, CD248, CD52, COL1A1, CREB3L3, CRIP2, CYP11A1, DDO, DEFA4, DHRS7C, DNHD1, DPEP1, DUSP1, DYSF, EGR1, EGR2, EGR3, ELFN2, ERVH48-1, EXOC3L2, F2RL3, FABP4, FLNC, FLT4, FOS, FOSB, GBP1, GEM, GLIS2, HR, HRC, HYAL1, ID3, IFI27, IFI44L, IGFBP3, IGLON5, IL17RE, IL1B, INHBE, ITGA2B, KCNJ2, LAMB2, LGALS3BP, LIF, LINGO1, LIPG, LKAAEAR1, LOXL4, MAFF, MDFI, MLXIPL, MMP9, MPO, NECTIN4, NFATC4, NPR1, NR4A1, NR4A2, NR4A3, NTRK1, OSM, OTOF, PALLD, PCOLCE2, PRG2, PTGDS, PTGS2, PTK7, RASGEF1B, RASGRP3, RBP4, RGS1, RGS16, RGS2, RHOV, S100A1, SELENOP, SERPINE1, SGK1, SLC7A10, SNAI1, SOCS3, SPARC, SPRY1, STRA8, SUCNR1, TAMALIN, TBC1D10C, TEX19, THBS1, TIE1, TMEM145, TMTC2, TNFRSF13C, TREM1, TSPAN18, TUBB4A, VANGL2, VENTX, VSIG4, ZNF366
Column: 41467_2023_36150_MOESM10_ESM.xlsx-Figure_3d-THP-1

Genes (73): ADAMTS10, ADGRD1, ADGRG3, AEBP1, ALDOC, APOE, ARAP3, ATP2B3, AXL, BCO2, BIN1, BRSK1, C3, CCL24, CD14, CD22, CD24, CEACAM19, CHD5, CHRNA6, CIAO3, CILP2, COL6A2, CRMP1, DEFA4, DHRS2, DNTT, EPPIN-WFDC6, GDF2, GPR162, HAPLN4, HTRA3, ID3, IFI44L, IGFBP6, KLHDC7B, KLHDC8B, KRT17, LEF1, LY6K, MAMSTR, MMP9, MNMIP1, MPO, MT1H, NCAM1, NRTN, OLIG2, ORM1, OTOF, PALM, PRAM1, PRG2, PROCR, PTGDS, RAG1, RAG2, RASGRF1, RETN, RHEX, S100A1, SCARF2, SLC6A8, SMIM24, STEAP1B, TBXA2R, TEX19, TKTL1, TMEM176A, TMEM176B, TMTC2, TNFRSF13C, VPREB3
Column: 41467_2023_36150_MOESM10_ESM.xlsx-Figure_3d-MV4-11

Genes (87): ARID1A, ARID1B, ARID2, ARID3A, ARID4A, ARID4B, ARID5B, ASH1L, ATAD2, ATRX, BAZ1A, BAZ1B, BAZ2A, BAZ2B, BPTF, BRDT, BRWD1, CECR2, CHD2, CHD4, CHD5, CHD6, CHD9, CREBBP, DIDO1, DNMT1, DNMT3A, DNMT3B, DOT1L, DPF1, DPF2, EHMT1, EHMT2, EP300, EP400, EPC1, EZH1, HDAC1, HDAC2, HDAC4, HDAC5, HR, HUWE1, ING1, JARID2, JMJD1C, KAT2B, KDM2A, KDM2B, KDM3B, KDM4A, KDM5A, KDM5B, KDM6B, KMT2A, KMT2C, KMT2D, MBD1, MBD3, MTA1, MTF2, PBRM1, PHF12, PHF2, PHRF1, PRDM1, PRDM2, RAD54L, RSF1, SETD1A, SETD3, SETD7, SETDB1, SHPRH, SIRT1, SIRT3, SMARCA1, SMC2, SMYD1, SRCAP, TAF1L, TAF3, TAF5L, TET3, TRIM28, TRIM66, TSPYL2
Column: 41467_2023_36150_MOESM6_ESM.xlsx-All_mutations-Gene
Caption: all-by-all, and screened in the 7 leukemia cell lines (Fig. 2a, b, Supplementary Data **4**)  Supplementary Data 4

Genes (72): ARID1A, ARID1B, ARID4A, ARID4B, ARID5B, ASH1L, ATAD2, ATRX, BAZ1A, BAZ1B, BAZ2A, BAZ2B, BPTF, BRDT, BRWD1, CECR2, CHD4, CHD5, CHD6, CHD9, CREBBP, DNMT1, DNMT3A, DOT1L, DPF2, EHMT1, EP300, EP400, EPC1, EZH1, HDAC2, HDAC4, HDAC5, HR, HUWE1, ING1, JARID2, JMJD1C, KAT2B, KDM2A, KDM2B, KDM3B, KDM4A, KDM5A, KDM5B, KDM6B, KMT2A, KMT2C, KMT2D, MBD1, MBD3, MTA1, MTF2, PHF12, PHRF1, PRDM1, PRDM2, RSF1, SETD1A, SETD3, SETDB1, SHPRH, SIRT1, SIRT3, SMYD1, SRCAP, TAF1L, TAF3, TAF5L, TRIM28, TRIM66, TSPYL2
Column: 41467_2023_36150_MOESM6_ESM.xlsx-Damaging___non-conserv_overlap-Genes
Caption: all-by-all, and screened in the 7 leukemia cell lines (Fig. 2a, b, Supplementary Data **4**)  Supplementary Data 4

Paper: PMC9883437
